Paper: PMC3791169
Source: Rummagene, which extracts columns of genes from supplementary tables. Genes are given as human symbols even where the study used another organism, and not in the table's order.

Column: v1.xml-Table_2-Gene
Genes (7): BCL11B, CALB1, DRD1, DRD2, GPR6, PPP1R1B, RASD2
